Gene lists read by software from the paper's tables and supplementary files (Rummagene). Names were converted to human gene symbols, whatever the organism studied; row order is not kept.

Genes (20): HDAC1 HDAC10 HDAC11 HDAC2 HDAC3 HDAC4 HDAC5 HDAC6 HDAC7 HDAC8 HDAC9 HNF1A LEF1 SIRT1 SIRT2 SIRT3 SIRT4 SIRT5 SIRT6 SIRT7
Column: ijms-21-07182.nxml--Name
Caption: as their involvement in PD and the relevant acetylation of substrates are presented in **Table 3**  Human KDACs and their Involvement in PDHDAC1HDAC2HDAC3HDAC8HDAC4HDAC5HDAC7HDAC9HDAC6HDAC10SIRT1SIRT2SIRT3SIRT4SIRT5SIRT6SIRT7HDAC11TCF1LEF1

Paper: PMC7582258
